Paper: PMC7354684
Gene lists read by software from the paper's tables and supplementary files (Rummagene). Names were converted to human gene symbols, whatever the organism studied; row order is not kept.

Column: 12937_2020_582_MOESM1_ESM.xlsx-Sheet1-Unnamed_8
Caption: 40. First, we chose SNPs reached a genome-wide significance level (p < 5 × **1**)  Additional file 1: Table S1. Significant and bi-allelic SNPs (p < 5 × 10− 8) in GWAS of linoleic acid. Table S2. Significant and bi-allelic SNPs (p < 5 × 10− 8) in GWAS of arachidonic acid. Table S3. Significant and bi-allelic SNPs (p < 5 × 10− 8) in GWAS of a-linolenic acid. Table S4. Significant and bi-allelic SNPs (p < 5 × 10− 8) in GWAS of eicosapentaenoic acid. Table S5. Significant and bi-allelic SNPs (p < 5 × 10− 8) in GWAS of docosahexaenoic acid. Table S6. Significant and bi-allelic SNPs (p < 5 × 10− 8) in GWAS of docosapentaenoic acid
Genes (17): BEST1, DAGLA, FADS1, FADS2, FADS3, FEN1, FTH1, INCENP, JMJD1C, MYRF, NTAN1, PDXDC1, RAB3IL1, REEP3, SCGB1D1, SYT7, TMEM258

Column: 12937_2020_582_MOESM1_ESM.xlsx-Sheet2-Unnamed_8
Genes (20): AHNAK, BEST1, DAGLA, FADS1, FADS2, FADS3, FEN1, FTH1, INCENP, MYRF, NTAN1, PDXDC1, RAB3IL1, SCGB1A1, SCGB1D1, SCGB2A1, SCGB2A2, SYT7, TMEM258, TMEM39A

Column: 12937_2020_582_MOESM1_ESM.xlsx-Sheet3-Unnamed_7
Genes (8): DAGLA, FADS1, FADS2, FADS3, FEN1, MYRF, RAB3IL1, TMEM258

Column: 12937_2020_582_MOESM1_ESM.xlsx-Sheet4-Unnamed_7
Genes (12): BEST1, ELOVL2, ERVFRD-1, FADS1, FADS2, FADS3, FEN1, FTH1, MYRF, RAB3IL1, SYCP2L, TMEM258

Column: 12937_2020_582_MOESM1_ESM.xlsx-Sheet6-Unnamed_7
Genes (13): BEST1, DAGLA, ELOVL2, ERVFRD-1, FADS1, FADS2, FADS3, FEN1, GCKR, MYRF, RAB3IL1, SYCP2L, TMEM258
